Paper: PMC9300925
Source: Rummagene, which extracts columns of genes from supplementary tables. Genes are given as human symbols even where the study used another organism, and not in the table's order.

Column: fcvm-09-850991.nxml--Gene_symbol
Caption: the top 5 high-expressed DEcircRNAs and the top 5 low-expressed DEcircRNAs are shown in **Table 3**  The annotation information of the top 5 high-expressed DEcircRNAs and the top 5 low-expressed DEcircRNAsARAP1PDXDC1REEP3SNORD116-14SNORD24UBXN7NRIP1SWT1
Genes (6): UBXN7, PDXDC1, REEP3, NRIP1, ARAP1, SWT1

Column: Table_1.XLSX-GSE24519-Gene_symbol
Caption: GSE61741. Finally, there were 1204 DEGs, including 766 upregulated and 438 downregulated, in GSE24519. **Supplementary File 1**  Click here for additional data file
Genes (1047): VRTN, PAIP1, NCOA6, GON4L, SERPIND1, MAK, PTH, SLC35A4, PKDREJ, STXBP1, TENT2, HYDIN, ZUP1, RBBP6, RAI1, ITGBL1, CNTN2, PTRH1, PGK2, AHSG, LINGO4, FLYWCH2, PHLDA1, TLE2, SCYL2, ANKRD35, CIART, GALNT10, ISLR, ZNF546, ZBED4, DLGAP5, PPP3R1, HLF, IL13RA1, SLC15A1, MCFD2, NWD1, DRG2, CLCA2, FYB1, SIX4, RNF220, GPALPP1, PRR29, ZFP28, ARHGEF2, STK17B, RAB11FIP4, SLC37A2, DCAF4L2, KIF16B, PALM3, GPM6A, F10, THUMPD3, CTSG, ADAMTSL2, CCDC17, YTHDC1, HJURP, GSG1, ART4, ARHGAP33, POP4, PURA, CCDC175, HERC4, ADAMTS1, ZNF683, NFAT5, COX10, BSDC1, LCMT1, APC2, G6PC2, PCDHB15, RPE, SOSTDC1, UPF2, DCLK1, ALS2, RTL6, NEGR1, HIBADH, TMEFF2, SEPHS2, PDCL, NR1I2, ATF6, ZNF681, SIPA1L3, CPSF6, CCSAP, LPAR6, SLC6A7, GYS2, TMEM145, ZCCHC7, FKBP3, TSLP, RPRD1B, RPAP3, KRI1, CETP, ATP1B2, ATP6V1B1, SOS2, CFAP141, IL37, GAB2, ZNF641, ZNF354C, VEGFD, HDAC2, FAM227A, WDR33, GNS, ZNF664, CDH10, CMKLR2, TEF, CISD1, TSPAN1, TARS3, SEMA3C, FGF5, SPICE1, DUSP1, ARMCX2, RANBP9, MSANTD4, HDGFL3, NME9, IL33R, SIGLEC1, TEAD2, ZNF268, HLA-DQA2, ARHGEF18, MS4A3, TSR1, TPH1, TLCD3A, ARNT, CHML, VPS35L, TMEM26, MRPL42, HPRT1, CXorf51B, P2RY12, SECISBP2, TIFA, ORC2, RBM14, BNC2, TENM1, SCML2, ZMAT4, ZC3H12B, PARP11, TUBGCP5, CDC42BPG, LAMA2, MYO10, OR2K2, CGN, ESD, LARP6, TNPO3, PLS3, ALOX15B, TMEM132C, AUH, DHX35, RCAN3, KHK, KCNJ4, GPRASP1, ICOSLG, SEMA5A, BPIFA1, PML, COL18A1, CLK4, SLC39A1, MYO7A, SCLT1, USP16, UBE2H, GLI3, PLEKHG1, RNF6, SBF1, PIP4K2A, PGR, MECR, EDF1, MS4A12, LHFPL6, TUBGCP3, ALDH5A1, REEP3, PLCD1, OLA1, NRCAM, SOD2, SRRM3, MPIG6B, MYO1D, COG4, CLEC4G, ARHGEF15, LRRTM1, RBM43, CTPS1, RRP1B, SNAPC3, CFAP119, GCNT4, PPP1R3D, CSF1, CX3CR1, LRRC28, GPR68, A4GALT, MUC6, DSP, ZNF543, ANKRD34C, VNN2, INSYN2A, CD180, PATL1, FSIP1, DERL3, FAM187B, RTL3, DDX25, GALNT7, BOD1, TLCD4, KPNA3, AGBL2, SYTL2, PLCB4, SOCS2, LOXL4, COL9A3, OR4E2, ENTPD6, GBA1, GRIN2A, UHRF1, AIRIM, DIDO1, CEACAM21, ACSM3, DYNLT5, DMKN, PRUNE2, STKLD1, LDLRAD1, PLXDC2, SLC7A13, PHLDB2, LRRK2, ELSPBP1, MYO1B, CHST10, KCNG3, SERP1, PAWR, THBS3, SOAT2, ZNF382, KCNE4, ST8SIA3, SLIT2, FGFR3, CNNM3, SYT12, H3C8, SELL, BTBD10, PSMD2, C5orf24, KANK2, DUSP3, SLC2A2, MOG, DPH5, SLC38A6, TANC1, GPAT4, ROS1, CC2D2A, DRC12, NMD3, ZNF518A, ATP6V0A2, SCD5, TRIM51, WDR26, RETREG3, PIK3CB, FER, AGL, ZNF12, EXOC5, MS4A6A, DPP9, PRPF6, MCM9, EML4, LDB2, MAP3K10, CCDC70, SPEM1, ABL1, MEPE, MEOX1, INPP4B, PHLDA3, ARMC8, C1orf56, MDM4, TAF13, CREBZF, GBP4, CRNN, SLC6A14, MICAL3, CPB2, SLC27A6, RNPC3, TBX18, DEFB123, CMTM4, DISP2, ASPH, NPAS3, PASK, ZNF302, CTDNEP1, DNAH12, HS3ST3A1, ATG7, TEX12, INSL6, SMURF1, PPP1R12B, AP1S1, PPP1R9B, GAL3ST4, ZFYVE21, KLHL5, STS, NEUROG3, ZNF281, SLC25A12, NYX, OLIG2, ADGRL3, SSX3, BCL2L11, DYRK4, H2BC9, ASAP2, DOCK1, SIRT6, GNL2, IPMK, GPC6, VPS37A, CAPRIN1, TMEM130, NOC3L, ZNF395, C8G, ACAA2, XTBD1, WFS1, SLC15A2, OAZ1, TRIM13, SH3GL3, EBF2, CFAP126, MIGA1, ZNF561, STX16, KIF5A, ZPR1, RBM15, PRKACB, KRT25, BECN1, OGT, TMEM250, MMRN1, TAMM41, GTPBP1, DISP3, TMEM125, HEATR5A, G6PD, KCNH8, TLR5, PITPNB, HOXA10, COLGALT2, SMG8, ACSL1, ZNF721, PEX12, ZNF175, BCKDHB, CHST15, PLPPR5, TET1, FAM81A, CTSO, ZFX, CYP2U1, CNPY4, TYW3, DDAH1, PIKFYVE, HOXB8, SACM1L, POC1A, SKIDA1, PHTF1, PRELID3B, NAPEPLD, NUTM1, KLK7, RABL3, FXN, TNFSF9, AMACR, ATXN2, DIAPH2, C11orf52, TASOR2, PGF, KCNJ16, PIK3C3, GABRB1, LSM6, TAPBPL, TMEM64, TRIM67, P3H2, GRIN2B, PLCL1, PCNP, CEPT1, NR3C1, URGCP, SEL1L, RAD1, ZNF391, TMEFF1, ZNF592, TET2, LPAR2, PPARG, ALKBH3, TIMELESS, PDE1C, RASSF8, ITIH4, GNG12, SEC22B, NR2C1, DEFB118, DHX34, MYBPH, CYBB, DNA2, ZNF343, CDSN, ERBIN, NIPSNAP3B, KLRG2, HS3ST1, PI4K2A, HOXC12, RHBDL2, MTOR, MAST2, CBX4, RNF41, NOL4L, NKAIN1, KIF4A, IGFBP5, HSPD1, USP17L2, RINT1, THY1, NSD1, GNL3, ELFN2, CPT1A, RSPH3, RGS2, ERCC1, SYT7, GHITM, TBC1D19, THBD, FOXQ1, CUL1, CAMK1, SALL1, PAPLN, CCDC88B, UBXN10, PRR7, SELENOP, TARS1, GASK1A, PNMA2, DCBLD2, MAOB, SOX14, CCDC181, GCLM, RAP2B, DPY19L4, TMEM128, JADE2, ADAM11, SRC, CEBPA, ATE1, TRAF7, TRIM16, NDC1, C3orf38, ADAM9, LRRC31, UTP20, NDUFAF6, SNRPN, PNPLA6, SPIN2A, RNF112, OR2S2, POP7, KRABD5, RFESD, ADAMTS16, INTS7, STK3, USP51, C22orf23, TCF7L2, SPPL2C, STIM2, ZNF445, HELZ, HNF1A, ZBTB10, MYO9A, TUSC1, SGIP1, HADHB, NRDE2, CELSR2, PECAM1, ATP9A, TENT5C, KLHL21, SCRT2, GCDH, CTXND1, RGL3, SYNGR4, SPAG9, CD109, FXR1, SETD3, ADGRG1, ACVRL1, ZNF189, ARNT2, RAET1E, TRIB1, BRSK2, ZNF557, MINDY1, APOL6, SLC12A3, KIF1B, SH3RF2, TRADD, KDM4C, DENND5B, MST1R, UQCC2, OR5D13, TMEM181, HERPUD2, NPPC, TRIM24, ARR3, GNAI3, AKT3, TMEM102, C1GALT1, CARS2, NDNF, HHIPL2, DCLRE1C, WDFY2, SGPL1, PRKACA, TRIM42, BLM, RIPOR2, LRRC4, BRWD1, GSTM4, EMC2, SCUBE1, CIP2A, ZNF587, CALR3, AKIRIN2, CRHR1, TMPRSS6, ARL13B, RDH5, PFDN2, INTS10, OR14A16, RYK, PTPDC1, LTBR, GABPB1, LPA, ATG16L2, ZNF462, HSPB7, PIWIL2, ATF7IP2, PER2, ABRA, ZNF461, TECTA, PRSS35, ZCCHC2, PROZ, KATNAL1, STK32C, SRBD1, ZBTB5, PGAP1, THNSL1, MARCKSL1, PAM16, KNSTRN, FAM43B, JAK1, MAP1B, IDNK, PIK3R4, GJB6, TIMP4, GPR141, ZNF596, AJUBA, PDE6B, KHSRP, SPTSSB, SRI, ADARB2, ACVR1, AKR7A3, PPP3CB, MTMR2, TBX19, MAP10, MYOZ3, ACOT4, TRIM54, NAT1, MYH7B, CMTM1, PADI2, SLC25A48, SCN2B, HGD, KRT2, DEGS1, ALLC, RNASEH2B, MKRN3, ZBP1, HIC1, GRIA4, ZNF701, AP4B1, ARG1, FGF20, PRDM9, USP18, PREB, SPMIP8, RGS4, CMYA5, DAAM1, RBMS1, PRTG, GPR12, PITPNA, TRNAU1AP, ZNF618, C9orf72, GPRC5C, SLC30A10, IQCK, SPAAR, INCENP, LRRC8C, RAI2, CASD1, KCNMB2, ZBTB38, XK, GTF2A2, CLEC4A, KLHL22, CRMP1, SOX11, GLYATL2, GLRB, NPTN, EFCAB11, USP44, RIC3, RPS17, SRF, RDH16, COPRS, ELK4, ALDH3A2, ELAC1, ZFP41, EDA, LOXHD1, GNG7, TOMM40, PCSK5, NFKB2, MGA, LIMA1, COX6B2, NPAS2, TMEM134, UFM1, ATP2B2, BDP1, PARS2, IQGAP1, GALNT9, IFT57, LSM14A, ACOT8, FA2H, TMTC1, AQP8, CFAP58, RAMP3, VSTM1, TEP1, FMNL2, SREBF2, EPHX4, ILDR2, TRMT2B, LCE5A, ELMO2, KCNA1, DONSON, UBE2D1, PLD2, FHIP2A, LRR1, TGFBR1, PSENEN, ABI2, NUDT8, PLPP2, DCAF6, SMARCC1, STXBP4, TAF1, HMBOX1, ZSWIM8, IPCEF1, PTGER3, ATXN7L1, SUN1, MYCL, FBXW10B, NMNAT3, ZBTB12, RBM4B, WDR72, KRT35, ADGRE2, HAS3, IL26, HOXA9, CRY1, ACBD3, OR3A2, LNPK, LILRA4, GNA13, LONRF2, PPP1R1A, RERE, FKBP14, DGCR6, ATRN, MBD5, DYRK3, RPL41, SP3, ABCA6, CASZ1, SLC16A14, XPO7, DLG1, NUCB1, MBL2, SFN, TAS2R10, KREMEN2, GLMP, DDX3X, HMGB1, CSDE1, AKIP1, ASCL5, SEPSECS, FOXG1, HOXD13, STAM2, HASPIN, CCDC171, ZNF630, DYNC1LI2, LALBA, ALDH1A3, MARS2, SLC39A11, SLC25A21, CD34, ITGAD, BLTP3B, BLTP3A, COBLL1, NRGN, CFAP210, MAP4K4, ZNF676, PAK2, DNAH14, FAM133B, HYAL1, DOC2A, SPINK7, MID2, ZNF764, HSDL2, ITGB8, NAMPT, TUT1, DRC9, SOX8, UQCC3, ANKRD10, DKK1, TRPC6, KANSL1, TAF4B, VAC14, SF3A1, TMEM184A, BPNT2, GJD2, N4BP3, TMCO4, PIK3R3, GML, ZNF624, RXRA, CGRRF1, DCN, RRM2, FRYL, WNT2B, TBCD, ACTRT3, MICU2, OTUD7A, MAN2A2, PLEKHA8, SHROOM1, ANK2, CAV1, NAB2, DSCAM, MRPL12, RAD9A, PTPRU, SYT1, FRAS1, CIBAR1, LBR, ZNF777, HSPA6, ZNF805, CRHBP, SYT3, TMED2, EPG5, POU5F1, ADSS2, RACK1, NCS1, TMEM65, SIGLEC15, MMP13, EWSR1, ZNF776, CCL23, KIF26B, ACADS, KLHL6, ETAA1, MAOA, UPK1B, PLK1, TRPV3, MED18, ADAMTS6, CDH4, MAS1L, PCBD2, GTF2F2, NDRG4, SAMD15, MTA2, RAB3D, ARMC9, ST7L, VEPH1, CACNA1E, TBC1D16, NRAS, RNASEL, ZNF138, CCIN, SPMIP10, FOXL1, CCL7, CCDC40, COL7A1, KIR2DL4, POLR3A, HNRNPA2B1, CDH2, ZNF334, WDR25, EIF5B, VPS39, ATF6B, TMEM175, BOK, ZNF277, HS2ST1, TBL1XR1, MSI2, HMG20A, KLHL13, KCNK16, SYCE2, CAPS2, NSRP1, ZNF419, KCTD7, PRKCA, DTNA, RNF133, CAD, MACC1, ADD2, GBP1, TERT, FBXL4, PPP4R1, FABP2, PNMA6A, ACAP3, FSCN2, LRRC3B, LSM5, AMER3, RRAGD, IFITM1, ZNF79, ZNF490, PTCHD1, DNHD1, CNDP2, RFNG, ZNF786, LDLRAD4, PAM, BTNL9, UBASH3A, SLC5A8, ZBTB41, CCKBR, SHARPIN, TNIP2, SMCP, ZNF383, CPED1, CARD18, NTSR1, LDAF1, TMTC4, LMBR1, OPRPN, SRSF1, ATP2B1, FAT3
